Paper: PMC12520555
Gene lists read by software from the paper's tables and supplementary files (Rummagene). Names were converted to human gene symbols, whatever the organism studied; row order is not kept.

Column: ADVS-12-e08503-s001.pdf-15-Unnamed_0
Genes (12): ATF4, ATF5, BAX, BCL2, GAPDH, LONP1, OPTN, PINK1, RIPK1, RIPK3, SOD1, TH

Column: ADVS-12-e08503-s001.pdf-15-TH; ADVS-12-e08503-s001.pdf-16-TH
Genes (10): ATF4, ATF5, BAX, BCL2, GAPDH, LONP1, OPTN, PINK1, SOD1, SOD2

Column: ADVS-12-e08503-s001.pdf-16-Unnamed_0
Genes (13): ATF4, ATF5, BAX, BCL2, GAPDH, LONP1, OPTN, PINK1, RIPK1, RIPK3, SOD1, SOD2, TH

Column: ADVS-12-e08503-s001.pdf-17-Bcl-2
Genes (8): AIF1, BAX, GAPDH, GFAP, NLRP3, SOD1, SOD2, SYP
